Paper: PMC13643995 (part 3 of 4)
Source: Rummagene, which extracts columns of genes from supplementary tables. Genes are given as human symbols even where the study used another organism, and not in the table's order.

Column: 12933_2026_3273_MOESM2_ESM.xlsx-Supplementary_Table_S12-Unnamed_6
Genes (398): PLAT MVK MRC1 PCSK9 IGF2R CD80 HGF RET FAM20A CCL7 KRT5 CDH17 HSPB6 GCG NRP1 PYY GAL FTCD CHAD SIRPB1 CA6 BMPER PLXNB2 MYBPC1 BGLAP CD22 SERPIND1 IL13RA1 CDH2 ADAMTSL2 BAIAP2 ADGRE5 NFASC VNN1 C7 TNFRSF10B PAM CSF1R CST6 ESM1 KRT19 IL10RB ICAM1 PRSS8 MEP1A CLEC3B ITGB2 KLK7 FUCA1 SPINK1 KIRREL2 TNN SERPINF1 SPINK5 MASP1 CKB ACE2 DSG3 NAGPA KIT CD27 IL18 SIGLEC7 SSC4D KLRB1 OPTC AGRN PTPRF SERPINA9 ASGR1 TNFRSF11A FABP1 OBP2B SHBG IFNGR2 CCN4 CES3 ADGRD1 LAMP1 ATRN GYS1 VSIG4 GOLM2 STAB2 CDH1 FASLG CD109 MYL3 LTA APOD TNFRSF1B FCN2 KLK4 ADGRG2 TNFSF12 DSCAM HPGDS CA14 KLK8 MUC13 ART3 GLA TNFRSF1A ROBO1 MET LPL AMY2B CYTL1 CRELD1 NME3 IL1R1 IGFBP4 PILRA CTSD CTSE ARSA FGFBP1 FAS MIA CFI NEFL GGH MXRA8 FGFR2 TEK BPIFB1 MFGE8 CD1C LY96 EDA2R BAG3 OCLN MME FUOM FABP3 CCL20 SUSD2 SPARCL1 ANGPT2 CTSS CSF1 ADGRG1 S100P CRH F13B CD5 HSD11B1 PON1 UPB1 RIDA CD74 CD8A GDF15 NCAN HMOX1 CES2 NRCAM FURIN CRTAC1 ITGAV WFIKKN1 HEPH CNTN2 PSAPL1 COL9A1 PALM2AKAP2 RTN4R HYOU1 LGALS4 ITGAL WFDC12 PTS SPON1 CLUL1 AFM KRT8 MAN2B2 PLA2G15 PPP1R14D HEG1 WFIKKN2 SERPINA4 F9 PRAP1 WFDC2 NHLRC3 QSOX1 MATN3 CRHBP AOC3 CTSZ TNFRSF10A AMBP GSTA1 HMCN2 ITGB7 MAMDC4 ADH4 CDHR2 TFF2 SIGLEC6 FGF21 CTSB KRT18 NTRK3 ACP5 CILP ERBB4 IGFBP2 GSTA3 CEMIP2 PLTP CNTN4 TIMP1 CHL1 LY6D SCGN CA9 ITGA11 ANGPTL3 TNFSF11 GGT1 DCN ADIPOQ CFB DTNB TF MSTN ITGBL1 ASAH2 C1orf56 MEPE NOS3 CLMP AREG ITGA5 IDUA CNTN3 TREH SEMA7A IL18R1 DMP1 CD163 MSR1 KLK14 COL1A1 PVR CD99 TGFA GLB1 REG1A GIPC2 ALDH1A1 NPY PRCP ADAMTS13 SMPD1 FCAMR BPIFB2 NOMO1 FAM3C CD28 CTSO IGSF3 SELPLG SCARB2 GPD1 HAVCR1 MMP7 FST UMOD NOTCH3 CHI3L1 IGSF9 SPON2 IFI30 REG1B PLA2G1B ACAN ENPP7 GPC5 FBP1 BMP4 SORD GALNT10 IL17RB CD34 SMOC1 CPM OXT PTGR1 IL7R HAO1 TGFBR3 BCAN SIGLEC10 WIF1 LILRA5 ADGRE2 OMG NPTX1 CLEC4A REG4 REG3A SCARA5 IL1RN TREM2 IGFBP1 NTRK2 SIT1 PTPRB PEPD GUSB IGFBP7 SIGLEC1 GFRA1 C1QTNF1 C3 CD48 GPRC5C DKK4 SGSH IGFBPL1 ACY1 PLA2G7 FABP9 LPO CES1 RNASET2 ENTPD5 SELE APOF HS6ST2 SULT2A1 CD101 AGXT HAVCR2 GHRL CCL16 RBP5 PCBD1 TNFSF10 PODXL2 CDCP1 CDH15 INHBC PAMR1 PON3 FCRL5 PDZK1 SCG2 OGFR AKR7L TPP1 C2 PRRT3 TNFRSF12A VSTM2L DSG4 FGFBP3 APOC1 PLAUR PGF LAMB1 DPP6 SEZ6L2 EFNA4 CHCHD10 PILRB SSC5D IL6 THPO CCL21 OMD ST6GAL1 APOM ABCA2 LILRB1 TNFRSF10C ANGPTL7 B3GNT7 FCAR COL15A1 IL1R2 KITLG CD99L2 ANGPTL2 CFH LTBP3 AGER PIK3IP1 DPP10 TFF3 REN CCL15 CEACAM6 AKAP12 ERBB2

Column: 12933_2026_3273_MOESM2_ESM.xlsx-Supplementary_Table_S12-Unnamed_10
Genes (377): VNN1 BTC FCN2 CPM CTSB PDZK1 CA6 CD34 PRCP SPINK1 FGFR2 GSTA3 SSC4D PCBD1 IGFBP2 CRELD1 LGALS4 PLAUR TREH NFASC OBP2B SERPINA9 HAVCR1 HYOU1 AGRP GP1BA ROBO1 MUC13 CHCHD10 SIGLEC10 ANGPTL3 FTCD RIDA IGSF9 MMP12 ENTPD5 GALNT10 GOLM2 SEMA7A MASP1 MEP1A PTPRS PILRB CD8A APOM ADGRG2 IL7 CLEC3B PODXL2 GAL PCDH17 SIT1 CBLIF CFB ARSA GLA ITGAV KLRB1 CKB ITGA5 FAS EFNA4 IGF2R GPC5 SPRY2 CCL16 GLB1 PON3 FABP1 BAIAP2 EDA2R NOMO1 CCL27 GYS1 SORD SEZ6L2 CCS MMP7 HMOX2 LBP REG1A PLXNB2 KIT TPMT NPY ITGBL1 FBP1 APOA4 ASAH2 AGRN STAT5B CES1 SERPINF1 DMP1 APOF CDNF GGT1 GSN ITGA11 CD300LF AFM FCAR WFIKKN2 UPB1 ATRN ABCA2 SELPLG MYBPC1 CD28 NFATC1 GSTA1 REN HEPH NOS3 FABP3 HGF NPTX1 ADGRD1 ENPP7 AREG ALDH1A1 CD163 CLUL1 HAO1 SIGLEC6 ITGAL CHI3L1 THPO AGXT CFH REG4 LAMB1 INHBC CPQ CA14 SUSD2 MILR1 IL7R PRAP1 CILP PILRA LY96 MXRA8 TNFRSF1A GGT5 OMD IL18R1 CST6 OGFR C3 CCL20 ADIPOQ SPINK5 CCL23 IGSF3 CCN4 IGFBP1 TFF3 KLK10 MAMDC4 CES3 PTS GHRL GPD1 ERBB4 IDUA SMPD1 MYL3 LTA CD27 AGR2 CD101 CTSD SPARCL1 B3GNT7 BCAN GRP INPPL1 SIGLEC1 KRT8 COL15A1 SPON2 APOD CD300LG LPL C1orf56 CCL15 CCL11 FUOM RBP5 CNTN3 OPTC KLK14 PRSS8 FCAMR YES1 FST GCG PLA2G15 SIGLEC7 HAVCR2 ACE2 NHLRC3 WIF1 GGH TPK1 PLA2G1B ART3 IL1R2 CSF1R DCBLD2 MET CDH2 POF1B RSPO3 PTPRB NAGPA NCAN ACP5 ASGR1 ARHGAP1 BMP4 TNFRSF12A TNFSF11 MSTN CD22 TJAP1 GIPC2 BGLAP ANGPTL2 ADGRG1 CEMIP2 RTBDN RTN4R IL10RB DSG3 KRT18 CDCP1 TNFSF12 SULT2A1 ACY3 IFI30 KLK13 HS6ST2 CD48 DPP6 TNFRSF11A AGER NRP1 SIRPB1 CRHBP FGFBP1 CD80 FAM3C PIGR HSD11B1 PCSK9 ITGAM FURIN LILRA5 TNN PAMR1 CCL21 TNXB BPIFB2 ADGRE5 GUSB QSOX1 ANGPT2 CDH1 ESM1 CFI CPA2 PLTP CTSZ PLA2G7 NRCAM SERPIND1 HEG1 TFF2 ICAM1 RET RBP2 SERPINI1 CSF1 CDSN GDF15 DSCAM PPP1R12A DTX3 CCL7 FCRLB MSR1 SPON1 TFF1 LAG3 TREM2 SPINK4 TNFRSF10A SERPINA4 ADAMTSL2 TST PYY OXT ITGA2 C2 SLC39A5 KRT5 DSG4 GMPR IGFBP3 UMOD SHBG OCLN DKK4 FIS1 VAT1 ADAMTS13 IL1RN SCARA5 TEK CD276 MCFD2 BMPER TNFSF10 DIABLO MIA FGF21 MRC1 HMOX1 NEFL BAG3 PAM CHL1 CDHR2 CES2 KRT19 VSIG4 KITLG IL6 COL1A1 SELE IGFBPL1 FGF19 ERBB2 LTBP3 CDH15 REG1B APOC1 ANGPTL7 CD99L2 IGFBP7 F13B VSIG2 GFRA1 MVK AKR7L MAN2B2 ADH4 TGFA C1QTNF1 CTSO TNFRSF10B DPP10 TF FGFBP3 CCL25 TPP1 FUCA1 BLMH PKD1 FOXO1 F9 NTRK2 IFNGR2 ACY1 SGSH

Column: 12933_2026_3273_MOESM2_ESM.xlsx-Supplementary_Table_S12-Unnamed_14
Genes (375): PLA2G7 DMP1 PRCP PLA2G15 RSPO3 TEK ACE2 FCAR KRT19 SERPINF1 GAL LAMB1 SPINK1 FUOM ACP5 MCFD2 KLRB1 OPTC AREG CD300LG EFNA4 RAB6A HYAL1 ESM1 APOD REN REG4 CDHR2 BMPER IL18RAP CDNF TNFRSF1A LY96 ASGR1 FGFBP3 ASAH2 HAO1 ITGA11 CRH EDA2R CDH15 ANGPTL3 VNN1 AGRN CASP3 VAT1 PIGR GFRA1 BGLAP CA12 GYS1 INPPL1 CPM THPO TREH CTSB SCG3 CHCHD10 PTPRS MVK SEZ6L2 NTRK2 CD80 APOC1 ACY1 NOMO1 SULT2A1 B3GNT7 F13B KRT5 KLK10 IL6 C3 CD22 SIGLEC10 CNTN2 LGALS4 TPK1 TNFSF10 IGFBP1 BCR FAS GLA ADGRG1 SLC39A5 DKK4 ART3 PDGFRA CD34 HPGDS TNFRSF11B CEMIP2 BTC SIT1 CKB SPINK4 TNXB SPON1 GOLM2 CD28 GHRL IGFBP2 NFASC AGRP GP1BA RTBDN CTSD HYOU1 GPD1 ACADSB PLXNB2 HMOX2 BAIAP2 ARHGAP1 CES2 QSOX1 ATRN ALDH3A1 TST MIA CCL7 C2 PLAUR SERPINA4 CES1 PALM2AKAP2 HAVCR1 SERPINI1 FBP1 ADGRD1 PLTP LILRA5 COL1A1 CNTN3 CTSO GDF15 ANGPTL2 IGFBPL1 CD99L2 LAG3 KITLG RET ANGPTL7 FIS1 CRELD1 HGF NPTX1 HSD11B1 KLK14 PPP1R12A CA14 GLB1 MILR1 FGF19 SSC4D TNFRSF10C MASP1 CSF1 B4GAT1 TGFBR3 WFIKKN2 TPMT ROBO1 IGFBP3 ACP6 LBP FGF21 DCN PILRB UPB1 SIGLEC6 SCARA5 TNFRSF12A MSTN PILRA PRSS8 FOXO1 C4BPB STAT5B CDH1 APOF ARSA CPA2 IL1RN MET SPARCL1 HMOX1 ADH4 COL9A1 CCL27 ADAMTSL2 SGSH GGT1 AFM NAGPA HEPH SORD IGSF9 PTPRF MSR1 CRHBP ADGRG2 SERPINA9 MUC13 GMPR KRT18 GGT5 HSPB6 GSN IL1R2 FCN2 IRAK1 CLEC4A IFI30 TNFRSF11A HEG1 LPL PON3 C1QTNF1 PGF ITGBL1 IDUA NOS3 MATN3 MEPE TCN2 CDH2 NRCAM ACY3 CCL21 CILP NRP1 FCRL5 REG1A TNFSF11 IL7R PCSK9 MMP7 ICAM1 PAMR1 IGFBP4 PLA2G1B PKD1 DTNB TGFA TREM2 CA6 ENTPD5 AMY2B IL18R1 FST SDC4 SMPD1 TNFRSF10A NFATC1 ECE1 POF1B KIT BPIFB2 OMD IL10RB ALDH1A1 TFF2 COL15A1 SEMA7A IGF2R CCL23 CD163 KRT8 ADAMTS13 SELPLG NEFL VSIG2 HS6ST2 RBP2 FCAMR PTS SHBG FURIN SH2B3 KLK7 OGFR TJAP1 DSCAM CNST PDZK1 TNFRSF10B MAN2B2 PCBD1 CDH6 COL6A3 GALNT10 CHI3L1 CES3 DIABLO YES1 AKR7L SPON2 ADIPOQ GSTA1 PRAP1 DCBLD2 GPC5 CBLIF BAG3 GSTA3 CCN4 APOM CCL11 FAM3C GRP ERBB4 GGH INHBC CHL1 OXT CSF1R CD276 CCL15 RBP5 ERBB2 FABP3 NHLRC3 FABP1 TFF1 SPINK5 F9 FGFR2 ENPP7 CTSZ CDCP1 MYBPC1 UMOD WIF1 IFNGR2 C1orf56 GUSB MMP12 KLK13 MXRA8 ITGAL CXCL3 VSIG4 REG1B ACHE IGFBP7 PODXL2 SPRY2 NCK2 BCAN CFB APOA4 BLMH MYOM3 PAM TFPI SELE TNFSF12 SIGLEC7 FTCD IGSF3 OBP2B GIPC2 CCL16 ITGA5 TFF3 PTPRB S100P BMP4 OCLN CCL20 CLEC3B ITGA2 AGXT RTN4R

Column: 12933_2026_3273_MOESM2_ESM.xlsx-Supplementary_Table_S12-Unnamed_18
Genes (639): SEZ6L CRIP2 IFI30 CD200 FIS1 FGF19 FST LEPR SLITRK2 SCGB3A2 TGFBR3 STAT5B TNFRSF11A DPP6 PTK7 ICA1 CA14 CD28 CA12 ADAMTSL2 TST PTPRB CCL3 FCAR POF1B TFF1 CST3 VCAN MTUS1 SPINK1 SEMA7A AMIGO2 SPINT1 GLB1 NRP1 CTSS VEGFB RBP7 PGF OMG PTPRM OBP2B PTPRC INPPL1 VAT1 GSN FCRLB EFEMP1 CDHR5 PTPRH ANGPTL3 IGFBPL1 RTN4R FOXO1 PRRT3 GOLM2 DNAJB1 AMY2B CES1 SNCG GALNT10 UPB1 SIRPB1 CCL23 FGFR2 CRHBP SORBS1 SHISA5 PLA2G15 CLMP CTSO THBS4 ARHGAP1 EFNA4 CD300E KRT5 KEL CD101 TNC CD300LG B4GAT1 ARSA FGF23 HJV DCXR EDN1 TNFRSF10B CELA3A C3 CALB2 NTRK2 CCL20 CCN4 NADK MYL4 DLL1 ITGBL1 HMOX1 PDGFRA CILP VCAM1 ITGAL CHI3L1 FCRL6 KLK14 CDH1 MMP9 CCL7 CLEC1B LBP LAG3 GGT1 ITGB1BP2 AGR3 SSC4D DPT PRSS8 MSR1 IL1RAP ALDH1A1 SUOX GDNF RBFOX3 BTC FASLG DOK2 ACY1 CRLF1 ANGPTL7 BPIFB2 IGF2R SERPINA4 PTPRS RIDA SFRP4 CR1 CD79B FABP2 HMOX2 PCDH9 STC1 SEZ6L2 INSL5 HRG PAM MILR1 CD74 SELPLG GNPDA2 TCTN3 NPTXR XG NAAA FGFBP3 ACE2 THY1 REG4 CCN5 GPNMB LGALS3BP IDUA CXCL3 ENTPD5 PRCP IL12B MZB1 NCAN APLP1 IL10RB NOS3 PLA2G7 MSTN CTSZ CCL16 OMD LEP PALM2AKAP2 LYPD8 DIABLO MET MVK CSF3R INHBB PRAP1 LRP1 LTBP3 KIT CBS IL1R1 BTD IGFBP4 AMOT FOXO3 MMP8 IL13RA1 WIF1 CHCHD10 SGSH CSRP3 ANGPTL2 GYS1 PLTP DNER SIGLEC1 TIMP1 ADGRD1 IFNLR1 CD34 ADIPOQ APOA4 PTGR1 TNFRSF10A CHL1 CA5A HAO1 SPON2 MME FTCD ERBB4 SMOC1 CSF1R MUC13 ROBO1 CD83 PCDH1 FSTL3 CLSTN3 FAS CNTN4 GPD1 GC RBP2 MAX NHLRC3 RNASET2 LY96 CDHR2 ADM CNTN5 CD80 PTP4A3 IGSF3 ADGRG2 TACC3 WFIKKN2 HIP1R ITGA11 ITGA5 MMP7 CNST LGALS4 COQ7 IGFBP7 MYBPC1 SDC4 TFF2 XCL1 MPO B3GNT7 CDNF GIPC2 FBP1 SH2B3 BLMH ASGR1 PLA2G1B CPQ AFM CSF1 CD59 S100P LAMB1 NCK2 IL7R KYNU CLEC4A ECM1 BMP4 SEPTIN8 ERMAP CTSD SUSD1 TNFSF10 TNFRSF11B LRP11 CDH6 LAMP1 MUC2 DKK4 PCSK9 MB SERPINI1 CDCP1 CD69 PON3 ART3 CFH ECE1 CKB HYAL1 SIGLEC6 ADAMTS8 C1QTNF1 SPINK5 DPP10 IDI2 KLB PCBD1 SORD APBB1IP MMP12 KLK7 GDF15 CX3CL1 HAVCR1 YAP1 GAL NELL1 SERPINA9 TPP1 DMP1 TF GASK1A ADAM12 GGH FCER2 ACY3 OCLN TNFRSF12A ADAMTS13 STAB2 HSD11B1 CTHRC1 PTPRN2 ITGA2 HTRA2 VSTM2L SCG3 TGFBR2 CDA IFT20 ST6GAL1 NAMPT SRPX KRT18 FGF21 TNFSF11 C4BPB SPRY2 SERPIND1 CCL27 CD48 ADGRG1 TJAP1 NAGPA VSIG2 SPON1 CASP3 AMY2A GCG SERPINA12 VSIG4 CD27 ENPP7 EPHA2 CGREF1 IL18 IGFBP2 PIGR FCAMR ACADSB CHGB ICAM1 CHMP6 TNFSF12 CTRC RTBDN TNFRSF1B MCFD2 NT5C1A CPA2 AMBP CTSH EDA2R NFATC1 FURIN FUCA1 FAM3C SCARB2 TNN SERPINF1 CD5 CBLN4 ASAH2 CTSC SLC39A14 TGFA BAIAP2 LGALS9 DSCAM SMPD1 TREM2 PILRA PLAUR YES1 MGLL UMOD SCARA5 REN NOS1 FABP3 COL5A1 DDR1 SSC5D IGFBP3 IL6 CA6 TEK APOF CD276 ADH4 C7 CRELD1 MRC1 CRISP2 GRP COLEC12 AGRN ADGRE5 VNN1 NFASC PVR SESTD1 LRTM2 SLITRK1 IFNGR2 LILRB2 GSTA1 MYL3 STX7 TNFRSF4 TLR3 BTN2A1 ENO3 OPTC SERPINA7 BPIFB1 ERBB3 KLK10 OGFR NME3 CCL15 NCAM2 PLIN1 LILRA5 APOE PSAP GUCA2A IMMT PLXNB2 RNASE4 PAMR1 ADH1B SIT1 GAS6 TNFRSF1A SPINK4 HGF PAG1 IL1RN HEG1 DTNB BGLAP IL1R2 FAP IRAK1 CD163 SIGLEC7 HEPH F13B LILRB1 RNASE6 CDH2 CFHR5 IGSF9 APOA1 LY9 SULT2A1 IGFBP1 TBL1X ATRN CD8A CPM SHBG CBLIF CLUL1 APOD AGRP TMPRSS5 MIA KRT19 CFI RSPO3 BGN FABP4 SMOC2 CES2 CFB MAN2B2 NRCAM TPK1 SIGLEC10 DCBLD2 AGXT PKD1 XPNPEP2 GPRC5C APOC1 EPO CCS LMNB2 DSG4 ATP5IF1 LPL LACRT EPS8L2 PODXL2 MASP1 TNXB RNASE1 SAT2 GLA IL6ST GUSB IL18RAP MARCO KLK13 MAMDC4 CES3 ADGRE1 FAM20A MFAP5 CEACAM16 RBP5 KRT8 MANSC1 LAIR1 ESM1 ADAM9 CDH15 KITLG TNFRSF9 PTS PIK3IP1 LAMP2 HSPB6 CCL19 RET HPGDS GHR IL7 BCAN ACAA1 GGT5 APOM SELE C1orf56 GZMA FABP1 ERBB2 KLRB1 SFRP1 GPR15LG GP1BA KIAA0319 HNMT QSOX1 CD22 GHRL GMPR HAVCR2 INHBC THPO CRIM1 F9 PAK4 ITGAM PDZK1 MEP1A CD84 COL6A3 C2 SIGLEC9 KHK MATN3 COL1A1 TPMT PLAT CD1C CST6 ACP6 ABCA2 CLEC6A MPIG6B IL17RB LILRA2 CCL21 EZR PLXDC2 OXT GPC5 NTRK3 ST3GAL1 BMPER HYOU1 FLI1 CTSB PTPRK GFRA1 OSM IL18R1 CEMIP2 CNTN3 PRSS2 TREH AKR7L OGN CALCOCO1 FCN2 NPC2 ITGAV GAS2 ACP5 GSTA3 PILRB MXRA8 CCN1 FUOM NOMO1

Column: 12933_2026_3273_MOESM2_ESM.xlsx-Supplementary_Table_S12-Unnamed_22
Genes (441): SERPINA4 ERBB2 NTRK2 CD5 CHL1 CTSO PTS CPM MTUS1 SPINK5 APOF CPA4 GHRL CKB ALDH1A1 CNTN3 COL5A1 ADA2 KIRREL2 NFASC COL3A1 REN AMOT GSTA3 DIPK2B CGREF1 ADGRG2 PKD1 ATRN ALCAM ITGB2 CCL15 CTSS KYNU ADAMTS13 RBP5 SERPINF1 GSN ANGPTL2 IGFBP2 AFM TPP1 NRCAM TNFRSF10A NAGPA SGSH CDH17 CPA2 CTSD HPGDS PDZK1 CA12 WFIKKN2 C3 FABP4 TNFSF10 SPARCL1 SLAMF1 CD1C ANGPTL7 MEPE MME FGF21 CXCL8 ENO3 FGFR2 VNN1 CD27 CCL16 CCL23 HAO1 TF IL1RN TNFRSF10C CEACAM6 IGFBP7 FUOM RAB6A SCARA5 CHGA GP1BA CTHRC1 PRG3 BMPER C1QTNF1 PVR SULT2A1 AGRN PILRA F13B FAM20A OBP2B TNFRSF10B FGFBP1 FGF19 CES3 CD80 SORD COL6A3 PLAUR TNXB HSPB6 ACP5 ITGBL1 MFGE8 CES2 REG1B SIGLEC6 LGALS3BP GOLM2 OSM TFF3 PAMR1 EPO ASGR1 COL1A1 VAT1 IL33R GUSB PTPRF IFI30 PIK3IP1 CLUL1 FABP3 DAG1 ADGRG1 ASAH2 COL15A1 PGF WFDC2 FAS BAIAP2 ANGPT2 CFH IL1R2 CILP SLAMF8 RTBDN CHCHD10 C4BPB HEPH SERPIND1 QSOX1 PLXNB2 INSL5 TNFSF11 SEZ6L2 PTPRN2 IGFBP1 ESM1 APOE AREG GDF15 CD101 RNASE4 CDH1 CD74 FAM3C ARSA GSTA1 TNN CCL21 RNASE6 CCN4 SPINK1 IFNGR2 THBS4 LAMB1 MRC1 ITGA11 IGFBPL1 SPINK4 SMOC1 PTK7 LPL RGMB VSIG2 SELPLG PIGR FCAMR TFF1 IGFBP4 CFI SEMA7A TREH DSCAM KLK6 DMP1 C1orf56 CPQ CCL20 TIMP1 SMPD1 ADH4 CA14 CDHR2 ACHE PRCP RIDA ACY1 AKR7L CTSB ICAM1 SIRPB1 ITGAL CRH NOMO1 TNFSF8 LILRB1 MUC13 LEP BCAN MAMDC4 NPY MASP1 PCSK9 BAG3 INHBC IL6 ARHGAP1 RTN4R PLTP HAVCR2 HGF GLA PLA2G15 EFNA4 MSR1 IL18 CDH15 CD28 S100P GAL POF1B IGSF9 C2 DCBLD2 REG4 HAVCR1 FCN2 CCL11 MIA CHI3L1 RBP2 OGFR AGXT PILRB CR2 CES1 CLEC3B FASLG CTSE TNFRSF1B MMP7 PRSS8 KRT18 LTBP3 SUOX GPNMB LGALS4 HMOX1 CBLIF SPON1 FCAR HJV CCL25 ACY3 DKK4 CSF1R CEMIP2 CSF1 SIGLEC10 AGR2 PCDH17 KLRB1 TNFRSF12A PTGR1 HEG1 ANGPTL4 CA6 OLFM4 PCBD1 AMBP CD22 OXT PLA2G7 ACE2 ITGAM GLB1 NHLRC3 TGFB1 FURIN CFB KLK7 UMOD CRHBP MXRA8 APOM RSPO3 KIT HYAL1 CTSC KLK14 TMPRSS15 KHK THPO ACAA1 ENTPD5 PAM GFRA1 GPC5 SIGLEC9 IGF2R FAM3D ADGRD1 FUCA1 NRP1 AGR3 SSC5D IGSF3 GYS1 NADK NEFL LBP CD300LG FCRLB STAB2 SIGLEC1 SUSD2 SELE VSIG4 CCL7 GGT5 CXCL17 OMD BPIFB2 HS6ST2 SERPINA9 CTSZ MET DSC2 MEP1A PRAP1 F9 ROBO1 FST BGLAP ITGA5 ERBB4 SSC4D TPK1 ADAMTSL2 TNFSF12 APOA4 THBS2 GALNT10 DDR1 GDNF TGFA CD48 UPB1 IMMT RET LTA AMIGO2 CD8A PALM2AKAP2 IL17RB MSTN ENPP7 B3GNT7 GCG HSD11B1 SIGLEC7 SERPINI1 HYOU1 ANGPTL3 CRELD1 CDH2 IL13RA1 FBP1 CHAD AGER TFF2 IDUA SHBG IGFBP3 KRT19 IL7R MAN2B2 IL10RB LY96 GIPC2 GGH APOD KITLG FTCD TNFRSF11A ADIPOQ TNFRSF1A FGFBP3 GPD1 ABCA2 ADH1B PLAT MVK NPC2 CDNF MMP12 PYY GGT1 BPIFB1 SCARB2 HIP1R SPON2 BTD NOS1 LGALS9 TEK DTNB RNASET2 KRT5 CLEC4A IL18R1 SDC1 PTPRB OPTC OMG OCLN GPRC5C ST6GAL1 CD163 LAMP1 NCAN NTRK3 CDCP1 PNLIPRP1 SIT1 PON3 NOS3 VSTM2L

Column: 12933_2026_3273_MOESM2_ESM.xlsx-Supplementary_Table_S12-Unnamed_26
Genes (389): MVK CEACAM6 PLXNB2 PODXL2 HEG1 WFIKKN2 RTN4R ASGR1 MMP7 SERPIND1 SSC4D IL1RN ADIPOQ CRNN NADK SCG2 FURIN CDH15 PDZK1 KHK OMD SPARCL1 ADGRE5 IGF2R TNFRSF11B CDHR2 FGFR2 SELE GGT1 SPINK5 ST6GAL1 KRT5 DPP10 DPP6 CD163 NPY AKR7L S100P FCRL5 CFI MIA HAO1 LAMB1 LPL CHAD LTBP3 CTSE WFIKKN1 PLA2G1B SELPLG KLK14 AOC3 BTD ADGRE2 CA14 ASAH2 HAVCR2 CYTL1 OXT PLAT TNFSF11 HPGDS F9 HMCN2 OPTC GUSB TGFBR3 NAGPA IL6 UMOD SERPINA4 LGALS4 NTRK2 MASP1 NHLRC3 GAL PSG1 HAVCR1 FUCA1 SGSH PRCP THBS2 ROBO1 MAMDC4 FCAR HEPH IGFBP1 SLAMF8 DSCAM APOF GIPC2 RBP2 CD300LG ATRN AGER NRCAM PLA2G7 IL10RB IL13RA1 TFF2 APOM CEMIP2 KLK8 ADAMTSL2 SERPINF1 CTSO ICAM1 MSR1 CD22 IGSF9 COL15A1 ENPP7 KRT8 HJV IL18R1 IGFBP2 FGFBP3 GFRA1 SPINK1 CCL20 IL1R1 NPTX1 KIRREL2 IDUA FUOM UPB1 ADGRD1 DTNB PILRB IFNGR2 TREH SULT2A1 AGR3 GLA TNFRSF10C MEP1A ACAN SCGN C7 CTSB NCAN MANSC1 CGA PRAP1 MAN2B2 REG1B PCDH17 ADGRG2 APOA4 COL1A1 PRSS8 CRHBP KIT NFASC SMOC1 ITGBL1 ESM1 SIGLEC1 MME TNFSF12 REN LY6D FASLG FGFBP1 EDA2R FGF19 GSTA3 CCL15 PTPRF AMBP FABP1 SUSD2 GOLM2 ITGA5 CFH ALDH1A1 ABCA2 DSG4 BCAN REG1A ANGPT2 FABP3 OCLN CHL1 CDH2 AKAP12 TNFRSF10B NME3 CNTN2 OGFR SEZ6L2 FAM20A PTS CDCP1 ADGRG1 MET REG4 GYS1 RIDA SCARA5 WIF1 PYY CTSZ NOMO1 CNTN4 GGH GDF15 C1QTNF1 HGF PCSK9 FAS BAIAP2 MATN3 PTGR1 CPM LTA LIPF FGF5 ARSA FGF21 INHBC AGXT CKB ACAA1 HSD17B14 GALNT10 ACE2 AFM PTPRS CRH PLAUR NEFL SSC5D HSPB6 PPP1R14D LBP ERBB4 PAM GSTA1 ADAMTS13 BAG3 PALM2AKAP2 VSTM2L PLA2G15 HYOU1 FAM3C CRELD1 ART3 SLAMF1 IL1R2 TNFRSF11A NOS3 SIGLEC6 PAMR1 SORD CRISP3 FCN2 TNFRSF1A GPRC5C CD80 CD109 VSIG4 TNN GSN IGFBP7 DSG3 CD48 ADA2 BMPER NRP1 BPIFB2 C2 MYL3 LILRA5 FBP1 CD28 CD101 PRRT3 FST CES1 CCL21 CTSC ITGAL GLB1 PCBD1 FTCD ADH4 EFNA4 CDK1 TFF3 EDIL3 TCTN3 ENTPD2 CLEC3B CD27 RET DMP1 CA9 CILP CES2 FCAMR MEPE CES3 AMY2B ANGPTL3 HSD11B1 GDF2 B3GNT7 CTSD TEK APOC1 GGT5 TPP1 LPO MXRA8 TNFRSF12A TGFA INSL5 F13B CSRP3 CCN4 TNFRSF10A SEMA7A PSAPL1 MFGE8 MUC13 RAB6A CCL16 MSTN GPD1 PILRA LY96 ENTPD6 IGFBPL1 KLK4 PTPRB WFDC12 IGFBP4 ACY1 CDH1 TNFSF10 SHBG MRC1 BGLAP CD34 SMPD1 CGREF1 PKD1 FABP4 ACHE KRT18 SPON2 IL33R LAMP1 ANGPTL2 CST6 OBP2B MYBPC1 FABP9 C3 CNTN3 IL17RB CHCHD10 ERBB2 SERPINA9 AGRN HS6ST2 CDH17 SCARB2 IGSF3 TF RBP5 QSOX1 SIGLEC7 VNN1 CHI3L1 PON3 KLRB1 CFB VWA1 ANGPTL7 DKK4 CD93 IFI30 ITGB2 GCG GHRL CD1C CCL11

Column: 12933_2026_3273_MOESM2_ESM.xlsx-Supplementary_Table_S12-Unnamed_30
Genes (367): CCL7 CD109 B4GAT1 TREH CES2 CFH TNFRSF1A TNFRSF11B NTRK3 HAO1 SCG3 APOF OLFM4 RNASE4 SPINK1 ANGPTL7 GOLM2 FTCD REG4 LGALS9 CDHR2 RAB6A IGFBP7 GDF15 CCL15 RARRES2 AOC3 ADAMTS13 ADGRE5 MSR1 TGFA DPP6 CNTN3 PGF PTGR1 RBP5 C7 ANGPT2 VSIG2 HAVCR1 CFB RIDA ADGRD1 IGF2R FUOM THPO PCBD1 PNLIPRP1 PRSS8 ENPP7 S100P COL5A1 MVK FGFR2 ADGRG1 UMOD TCN2 CBLIF FAM3C PON1 PLXDC2 MYBPC1 CTSE GLA TEK FCAMR PCSK9 DTX3 CD101 PRAP1 CNTN4 KYNU CHCHD10 SOST CES1 GPR15LG C9 PILRB ADH1B NAGPA ICAM1 NHLRC3 FABP3 RNASE6 GGH ART3 CCL16 NCS1 RTN4R NRCAM TNFRSF12A MASP1 PVR SEL1L CDH1 INSL5 LGALS4 PCDH9 FST TNFRSF11A CEMIP2 LAMP1 EGFR BCHE KLK14 C2 IFI30 FAS DTNB GSTA3 IGSF9 COL1A1 CTSS PODXL2 SIGLEC1 EDA2R CILP SELE TF CD4 PON3 CD1C HIP1R MAN2B2 ITGAV TFF2 MXRA8 CCN4 CTSD FABP4 PAMR1 AGXT PKD1 OCLN ACHE CLUL1 ACAN SSC4D DPP10 CDH15 LY96 NFASC SERPINA9 IL10RB IL6 BLMH BPIFB2 SIGLEC7 ABCA2 HGF ASAH2 TNXB IL13RA1 PRRT3 AKR1B10 RSPO3 TNFRSF10A APOA4 HEG1 CLEC4A QSOX1 NCAN SPON1 ADGRE2 IL1R2 GALNT10 GPRC5C DMP1 CD80 CHI3L1 TGFBR3 PRCP DSG2 TPP1 COL6A3 ERBB2 KRT8 HSPB6 RBFOX3 GFRA1 FGF21 PLXNB2 PLAUR AGR3 PLA2G15 SETMAR WFIKKN2 LIFR PTPRB NOMO1 APLP1 MEP1A NTRK2 MMP7 SULT2A1 IL1RN B3GNT7 ST6GAL1 ARSA INHBC SERPIND1 STAB2 PIGR RTBDN IGFBP1 IGFBPL1 ACY1 APOM MCAM SORD MRC1 IFNGR2 MET IGFBP4 CDCP1 ACY3 CKB GSTA1 NEFL ACAA1 ANGPTL2 MYL3 BAIAP2 PALM2AKAP2 LTBP3 CD99L2 CPM MAMDC4 MFGE8 GIPC2 GPD1 ADH4 APOC1 ALDH1A1 C1QTNF1 ADAMTS1 VSIG4 SSC5D FASLG TIMP4 GGT5 AKR7L MME SCARB2 CES3 IDUA NPC2 CFI LPL AMBP CNTN2 ROBO1 SHBG CTSZ BMPER CD300LG SGSH WIF1 IGFBP3 SMOC1 AGRN DKK4 ACP5 ITGA5 CA14 IGSF8 LAMB1 CLSTN2 CCL20 FCAR GLB1 REN ASGR1 BCAN IGFBP2 NPY MTUS1 ADGRG2 KRT18 PTS MFAP4 NELL1 THBS2 TMPRSS15 CD74 CXCL17 TNFRSF10B ITGBL1 RET C3 GPNMB FAM20A CCL25 SELPLG PLA2G1B IL18 TFF3 OBP2B AFM PDZK1 ESM1 PTPRS CCL21 LPO CRELD1 CD163 KIT NOS3 ATRN PTP4A3 GGT1 PAM DSG4 ADAMTSL2 FUCA1 OXT CTSB GAL IGSF3 PILRA CPQ CTSO UPB1 MEPE ACE2 FABP1 APOA1 GSN SIT1 MMP12 VMO1 SERPINF1 CRHBP MUC13 CDH2 HEPH PLA2G7 TNFSF11 HJV IMMT KRT19 IL18R1 SERPINA4 LGALS3BP IL33R SPINK4 LILRB1 TFF1 FGFBP1 VNN1 GPR37 KHK ALCAM SCPEP1 TREM2 GUSB CCL11 OMD HSD11B1 DCBLD2 SCARA5 FURIN F9 FCN2 CRH EFNA4 SUOX

Column: 12933_2026_3273_MOESM2_ESM.xlsx-Supplementary_Table_S13-Unnamed_2
Genes (60): MMP12 CDH5 LGALS4 GAL FASLG TEK PON3 REG4 TREM2 CA6 PTPRS TGFBI ART3 PLAUR CD300LG MSTN CCL7 GDF15 KLK4 IL7R CRIP2 LRRN1 KIT PRSS8 CD1C MET NPPB TNFRSF10B ADGRE5 KITLG IL6 DSG2 PLTP LTBP2 EGFR CA4 RBP2 LACRT RSPO3 CXCL17 ADM SFRP1 CD93 CD34 SFRP4 ITGA11 ICOSLG NEFL ANGPTL1 TMPRSS15 IGDCC4 TNFSF11 TNFSF13 HAVCR1 PTN CDCP1 CRHBP WFIKKN1 CA14 PON1

Column: 12933_2026_3273_MOESM2_ESM.xlsx-Supplementary_Table_S13-Unnamed_6
Genes (66): FASLG PLTP MOG LTBP2 PGF PON1 EDA2R CA14 CRHBP HGF FABP1 CD1C IGDCC4 CA6 MSTN CD93 RGMA IL6 CD200 NEFL CST6 CXCL10 VWA1 TNFRSF12A GDF15 WFIKKN1 LGALS4 KLK4 ICOSLG PLAT LACRT CRIP2 CD34 TREM2 CNTN5 KITLG TNFRSF10B SUSD2 CHRDL2 ENPP5 PTN MXRA8 ADM SFRP4 CLUL1 PLAUR WFDC2 IGFBP4 PRSS8 MET CXCL9 LRRN1 DSG2 CCL7 ITGA11 TGFBI SFRP1 IL7R CDH3 ADGRE5 HAVCR1 PON3 KIT GAL ART3 DSG3

Column: 12933_2026_3273_MOESM2_ESM.xlsx-Supplementary_Table_S13-Unnamed_10
Genes (58): LGALS4 GDF15 CA6 LACRT PTPRS SFRP1 ADM CDH5 MMP12 HAVCR1 CCL7 LTBP2 CD93 CRIP2 SUSD2 CDCP1 RGMA PON3 REG4 MSTN IGDCC4 PTN WFDC2 CXCL10 RSPO3 KITLG CD34 ITGA11 MXRA8 EDA2R MET ADGRE5 WFIKKN1 TGFBI NEFL CD300LG IL7R ART3 IL6 DSG2 TNFSF13 TEK GAL PGF KIT CXCL17 TREM2 GSN CA14 PLTP PLAUR TNFRSF10B CA4 NPPB PON1 SFRP4 CRHBP PRSS8

Column: 12933_2026_3273_MOESM2_ESM.xlsx-Supplementary_Table_S13-Unnamed_14
Genes (57): DSG2 IL6 CDH5 PLAUR KIT CRIP2 CA4 GSN PTN GDF15 CNTN5 PTPRS TGFBI TREM2 NPPB CXCL17 SFRP1 SFRP4 CD34 ADM CDCP1 GAL ITGA11 PON3 RSPO3 CDH3 CCL7 REG4 PLTP MSTN KITLG ART3 MXRA8 LGALS4 PON1 MET NEFL IGDCC4 TMPRSS15 TNFRSF11B FABP1 HAVCR1 CD93 TNFSF13 CA6 TEK RGMA CDH6 MMP12 WFDC2 EDA2R TNFRSF10B CA14 LACRT PRSS8 LTBP2 CRHBP

Column: 12933_2026_3273_MOESM2_ESM.xlsx-Supplementary_Table_S13-Unnamed_18
Genes (60): CTSB CXCL17 RSPO3 CD93 CDCP1 PGF CDH5 MSTN LGALS4 ITGA11 LAIR1 FABP1 CA4 IL6 WFDC2 GSN GDF15 CD34 DSG2 PON1 CXCL10 EDA2R NEFL HGF CRHBP SFRP1 LTBP2 PLAUR CNTN5 GAL PRSS8 IGDCC4 KIT HAVCR1 TNFRSF10B CCL7 WFIKKN1 HSPB6 PTN NPPB IL7R TREM2 CD200 ANGPTL1 ENPP5 RBP2 CRIP2 CA6 RGMA ADM PTPRS CA14 MET ART3 PON3 MMP12 MXRA8 KITLG TGFBI PLTP

Column: 12933_2026_3273_MOESM2_ESM.xlsx-Supplementary_Table_S13-Unnamed_22
Genes (56): LTBP2 IL6 NPPB TNFRSF10B CHRDL2 LACRT MMP12 CD200 IGDCC4 TEK CDCP1 RSPO3 PLAUR GDF15 CRIP2 CD1C VWA1 DSG2 WFIKKN1 WFDC2 CDH3 TNFSF11 CCL7 REG4 CA6 CD93 ADM FASLG CA14 PCDH17 CDH5 CA4 TNFSF13 KLK4 TGFBI SFRP4 NEFL PON1 PLAT HAVCR1 SUSD2 PRSS8 CXCL17 LGALS4 RBP2 PON3 PLTP GAL ITGA11 MXRA8 SFRP1 PTN KIT MET MSTN KITLG

Column: 12933_2026_3273_MOESM2_ESM.xlsx-Supplementary_Table_S13-Unnamed_26
Genes (69): IL6 TNFSF11 FABP1 SUSD2 IGFBP4 WFIKKN1 CD200 ADGRE5 TNFRSF11B PLAUR SPOCK1 CD34 PGF PTPRS SFRP1 EGFR TNFRSF12A CCL7 LTBP2 LACRT GSN SFRP4 MXRA8 CST6 FASLG CXCL10 PON1 CA14 CD300LG MET LGALS4 CD93 ART3 CA6 NEFL MSTN GAL KLK4 PRSS8 RETN IGDCC4 KIT HAVCR1 ADM EDA2R WFDC2 VWA1 TNFRSF10B LRRN1 DSG3 KITLG REG4 CRHBP MOG TEK GDF15 RGMA ITGA11 CDCP1 DSG2 CD1C PLAT PON3 TGFBI PLTP CNTN5 CHRDL2 CRIP2 PTN

Column: 12933_2026_3273_MOESM2_ESM.xlsx-Supplementary_Table_S13-Unnamed_30
Genes (43): TNFRSF10B RSPO3 PTPRS CDH5 TREM2 TNFRSF11B ART3 LGALS4 TGFBI DSG3 ENPP5 CDH3 HAVCR1 TNFRSF12A PON3 EDA2R RGMA CXCL17 PTN SFRP1 KIT IGDCC4 LRRN1 MXRA8 GDF15 PLAUR CRHBP DSG2 CA14 ADGRE5 MMP12 CA4 CXCL10 MET PLA2G7 CD93 WFDC2 NEFL CCL7 PGF CRIP2 CD300LG EGFR

Column: 12933_2026_3273_MOESM2_ESM.xlsx-Supplementary_Table_S14-Unnamed_2
Genes (5): HAVCR1 TRIM21 BCAN NELL1 NCAN

Column: 12933_2026_3273_MOESM2_ESM.xlsx-Supplementary_Table_S15-Unnamed_2
Genes (810): GGCT TIPE2 ARHGAP45 FN1 GLA DYNLT1 F3 ECHDC3 SERPINF2 CLEC7A CDH15 IL1R1 CD79B SMAD3 SFRP1 RBP5 PCSK7 DUT CCL23 IL18R1 CANT1 ESR1 MLN SEC31A LCAT PIK3IP1 ATP6V1G1 PCBD1 CHRDL1 GAS6 GIGYF2 LILRB4 SIGLEC1 IL6R PNMA1 TNC CASP7 NCS1 CD4 CTRB1 COL6A3 HSPG2 CCDC134 APOL1 TXN LY96 CDH23 TREML1 NOS1 GRSF1 AZI2 OPHN1 PRKAG3 MFAP5 DBN1 PPP3R1 NUDT16 CR2 ASPSCR1 PACS2 SPINK5 PTRHD1 GADD45GIP1 TMEM106A SMOC1 CX3CL1 CASC3 AP3S2 REG4 CPM PLEKHO1 ADAM22 PRELP REG1B REN XG THY1 LDLRAP1 POLR2F DRAXIN WNT9A MCEMP1 ITGB6 TIMP1 AGER IL16 TOMM20 ACP5 CIT PHYKPL CFH FOLR1 CDCP1 SLAMF7 LRRC25 NARS1 PTPRN2 TNFRSF10B CRTAP CCN5 CAMSAP1 PSMG4 ATXN3 DAPK2 CD99L2 CSDE1 BSG EIF2AK2 MYDGF ADM HGF SNX15 REG3A RILPL2 VSIG4 F11 DOK1 AP2B1 PILRA CAT CES2 VPS28 CXCL13 IL12RB1 TGFBR3 THBD NPPC RSPO1 CIRBP RBM17 DNAJC21 TFF3 RAB33A ACYP1 ROR1 EIF2AK3 IL10RB CDH22 TERF1 BLOC1S3 SNCG RARRES2 CHRDL2 RAB11FIP3 DTD1 SERPINA4 SNAPIN TRIM25 ARB2A SCG2 PLSCR3 PIBF1 SH3BP1 KLK4 CRYBB1 PPP1R12B ACADSB LRRFIP1 DTYMK VPS4B TXNDC9 PIKFYVE TNFRSF13B GHR EDDM3B CCL14 TNFRSF21 DDT EFEMP1 NFU1 GFRA3 DLG4 ITIH4 SMS MMP3 NMT1 AKT2 CLEC3B TSPYL1 EVI5 TALDO1 WFDC12 SYAP1 PRKAR2A LAMA4 IL12RB2 PPM1F PRDX2 AK2 TF NRP2 CD59 C8B TMCO5A CSNK2A1 JAM3 GMPR2 KLK6 SELE F10 ERMAP ARL13B GMFG GORASP2 SLA2 IL6ST SERPINA5 OGN CEBPA DMP1 NT5C EIF2S2 PSPN NECTIN2 AMPD3 FGF16 ADAMTS15 HHEX CCL21 SPINT1 CALCOCO2 PLA2G1B SNU13 NAA80 GPHA2 TNFRSF9 KAZN RTN4R DKK3 TSHB MERTK FGFR2 JPT2 LRRC59 LPO YJU2 ATXN2 HS1BP3 KLKB1 TAFA5 CFB ITPA MYL4 SPINT2 MECR CD70 CD99 EFNA1 PAXX FABP4 FGD3 CNP CRYM NCR1 LATS1 ST13 MDK ARF6 RETN PGLYRP2 SERPINH1 GFRAL CST3 NAGK PLXNB2 BRSK2 IGFBP4 MYH9 GNPDA2 ERI1 S100P CCN4 CTSZ GLRX5 ATXN2L CRHBP GOLGA3 BRD1 RPL14 GFRA1 NRP1 AMBP TBCA APOA1 BRAP SMTN PAGR1 SPINK1 ARHGEF10 FGF21 PEPD FLRT2 KRT18 CD160 MMP10 EIF4E IGFBP1 AP3B1 UROS TFF2 DCTD STAT2 AFM NAGPA GUCA2A SCARB2 PDIA5 GFRA2 GP5 CD300C AP1G2 FAM3C TGFA GATD3 ECI2 ART3 LONP1 PDIA4 SEZ6L RPE PILRB HDGFL2 DDAH1 SV2A KLRB1 SOST BST2 MICALL2 NECTIN4 MB ACP1 MAP2 LPP REEP4 SPART RNASET2 CMIP SHBG ATG16L1 PRSS8 EPHA2 FABP1 PLAUR OTUD7B ISM1 PREB LGALS4 CLMP GPI ADD1 NEK7 ARL2BP MPRIP RAB2B TNFRSF6B LRP11 PPBP LGALS3 MAD1L1 TNFRSF14 LAIR1 EDF1 NEXN CFHR2 MTHFSD RELT MOCS2 FARSA RBPMS2 ACVRL1 ENO3 ELOB RRAS GP1BB ZNRF4 LILRB2 CD163 HNMT ESYT2 PLCB2 FGF12 NFKB1 CEP43 TNFRSF4 NFYA UNC79 CLEC4D NDUFA5 TTF2 SDCCAG8 CST5 PCBP2 OTUD6B MATN2 VNN1 CD55 USP25 IGFBP6 SSH3 YARS1 EEF1D YOD1 CDC42BPB TWF2 ARAF NFX1 GET3 KIF22 SPON2 DTX3 PTGES2 GCC1 CRIP2 RAD51 NAP1L4 KDM3A GDF15 TNFRSF8 CMC1 CCL20 TNFRSF11A CDH1 TIMM10 NAPRT SIGLEC10 DAAM1 APOE BAG4 PODXL2 DNAJB6 KHK DDHD2 DNAJB14 DDI2 ADGRG1 DKK4 MMP7 CRYZL1 UBXN1 SERPING1 CHAD HAVCR2 CD5 APPL2 COL18A1 UFD1 FGF23 ERP29 PTH CPB2 THTPA LGALS9 MUC13 IGHMBP2 FCRL5 SULT2A1 MTSS1 LYSMD3 BCAT1 IMPACT CD300E PLCB1 FAS GGACT SPP1 RNF5 MTIF3 NEDD4L CDK5RAP3 SYTL4 PDE5A MTSS2 FOXJ3 SPON1 NMRK2 PSMD1 F2 CTSO ZFYVE19 PRKG1 GTPBP2 CACYBP BCL2L1 PAFAH2 CRISP3 TGFBR2 TNFRSF1A AAMDC STAU1 MRPL58 RAB27B UBE2L6 CALB2 TIMM8A OPLAH DNAJC9 UMOD CD226 MARS1 MRI1 GPR37 DLL1 SMAD2 TADA3 L3HYPDH SERPINE2 APOF VWC2 MTDH NFE2 EIF4G3 DNAJA4 MAP2K1 TRIM58 SLMAP CKAP4 SCG3 TTR CHI3L1 ULBP2 LZTFL1 SUGP1 DPT NPY VAMP8 MOG ATG4A APCS ANXA5 ARHGEF1 CCL15 VCAM1 APOC1 DSG3 SIL1 FSTL3 RANBP1 ENSA COLEC12 ENPP6 WFDC2 ANGPTL7 DDX25 TNFRSF19 RGMA MANSC1 SIGLEC6 PON1 NIT1 LAMP3 MIA UROD FABP2 CRTAM PHACTR2 QPCT C1QTNF5 NACC1 NIT2 FOLR2 NFASC NUMB GLI2 SEZ6L2 F12 VEGFD EPS8L2 IL12B MINK1 CDH2 FNTA GAPDH SAA4 CETN3 CDH3 COL5A1 TP53I3 NOTCH3 TNIP1 HYOU1 RGS10 IGF1R THOP1 TAB2 CEP170 ABRAXAS2 LAYN TSC22D1 CXCL16 NPDC1 TNFRSF1B CGREF1 COMMD1 KLK7 VEGFA MZB1 FKBPL PDCD1LG2 INPP5D SMOC2 TNFRSF12A CCL19 BTN2A1 COX6B1 SNCA MATN3 FCER2 ANGPT2 GNAS ICAM3 NME1 GRHPR BAG3 TRIM40 KRT19 STX7 SERPINC1 PHOSPHO1 IST1 DMD IGFBP7 PPP1CC LARP1 GIPC3 STXBP1 CSF1 APOH MDH1 DRC8 C1orf116 MSLN PI3 CA6 CHMP6 PTGR1 YWHAQ DCN CFP CD274 EDA2R POMC LTBP3 ANKMY2 RABEP1 CALB1 C1orf56 BECN1 RAB10 TNFRSF10A SEMA3F GIT1 ANG HEPACAM2 CSNK1D IL6 NHERF1 VASP HMGCL ADAM8 ACOT13 LY6D TIMP4 USP8 DNM1 MAPKAPK2 OGA CD74 GIMAP7 CD27 HSPB6 REG1A ELAC1 OXCT1 CD46 DNAJC6 DYNLT3 NBL1 IGFBPL1 SERPINA6 ROBO2 ACTA2 LRCH4 NELL1 MINDY1 ANGPTL4 CCDC80 PECR PGF PER3 SCARA5 PPP2R5A LGALS1 AFAP1 SH3GLB2 SMPD3 ASRGL1 CD302 RTN4IP1 SNX5 CD83 PPP1R14A TNF NAA10 LTBR SLC39A5 IL4R IKZF2 FAM13A TREM2 AKAP12 RAPGEF2 SPARCL1 MMP1 CHM ECHS1 TOP2B DNAJB2 PSTPIP2 IGFBP2 TAX1BP1 NFAT5 VAV3 AXL EFNA4 EHBP1 DENR JAM2 ANXA2 PAM ASGR1 B4GALT1 TSNAX TPD52L2 IGBP1 HAVCR1 PLG PLA2G15 EPHB6 RGCC DGKA CACNB3 TMED8 TNFRSF13C RBP2 ZBP1 DXO MSR1 VTI1A CD93 PCYT2 PDAP1 CD38 GIP CDC26 HGFAC RTBDN NDUFB7 WASHC3 CCN3 SERPINB8 FGF5 HSPA2 PSG1 XCL1 CHGB AREG PLB1 ORM1 AMOTL2 CEMIP2 NEFL XIAP EHD3 PDZD2 LTBP2 CXCL9 KLK11 ADGRB3 GSR BTN3A2 AGRN BNIP3L SIRPB1 SCARF2 CD207 NRGN TRIM24 PTGDS GAS2 CALCA SERPINA9 MYCBP2 STC1 FCRL2 PROS1 GFAP FCN1 CD200 ACRBP FKBP14 SCGB1A1 CD48 CD300LF MCTS1 WFIKKN2 EPHA1 IFT20 NECAP2 COL28A1 PDLIM5
